Source: Rummagene, which extracts columns of genes from supplementary tables. Genes are given as human symbols even where the study used another organism, and not in the table's order.

Genes (17): CXCL1, CCR2, CXCL8, S100B, IL6R, CCL2, STAT6, MAP2K7, PTGER4, CSF1R, ACKR3, CCR1, CCL5, IL6, YAP1, CCR5, MRC1
Column: biomolecules-12-00392.nxml--Target
Caption: tumor cells, and these proteins hold great potential to be targeted in anti-tumor therapy (**Table 3**)  TAM-associated factors and their targeted roles in cancersCytokinesIL-1βIL-6IL-8IL-10IL-23IL-34ChemokinesCCL2CCL5CCL8CXCL12CCL18CCL20CCL22OthersTNF-αTGF-βLSECtinMIFXistROSMCP-1BMP-6GPR35CD206Oct4Chi3L1RACK1GPNMBS100A9

Genes (18): IL6, CCL5, ROS1, CXCL12, MRC1, IL34, S100A9, MIF, CLEC4G, IL10, CCL18, GPNMB, CCL8, CCL22, CCL2, CCL20, RACK1, GPR35
Column: biomolecules-12-00392.nxml--Factor

Paper: PMC8945446
